Paper: PMC13574935
Source: Rummagene, which extracts columns of genes from supplementary tables. Genes are given as human symbols even where the study used another organism, and not in the table's order.

Column: Supplementary_file_2.docx-0-gene; Supplementary_file_2.docx-1-gene; Supplementary_file_2.docx-2-gene
Genes (7): HSP90AA1, IRF2, CFL1, BCL2L1, BCR, LEF1, DEK

Column: Supplementary_file_3.xlsx-09_candi-Table_S4_AN-associated_gene_list
Genes (20): IRF2, CTSD, E2F4, HSP90AA1, MYC, LEF1, BCL2L1, DEK, HSPA1A, CFL1, DUSP1, ARRB1, HSPA8, GRN, SESN3, CD4, NONO, IFI16, RETN, BCR
